Paper: PMC11021901
Source: Rummagene, which extracts columns of genes from supplementary tables. Genes are given as human symbols even where the study used another organism, and not in the table's order.

Column: main.nxml-Table_3-Benchmark
Genes (6): ATP5PF, F10, F5, F7, F8, F9
